Gene lists read by software from the paper's tables and supplementary files (Rummagene). Names were converted to human gene symbols, whatever the organism studied; row order is not kept.

Genes (233): ABCB10, ABCF1, ABHD2, ACAN, ACKR1, ACO2, ACTR2, ADGRE1, ADGRL2, AGA, AGER, ANPEP, AP3S2, APOM, ARHGEF11, ARL4C, ARMC10, ARPIN, ARSK, ARV1, ASRGL1, ATAT1, ATG12, ATG16L1, ATP6V1G2, BAG6, BFAR, BLM, BSPRY, C1orf198, C1orf94, CADM3, CCDC112, CD1A, CD1B, CD1E, CDC26, CDH10, CDO1, CIB1, COG6, CRIM1, CRIPT, CRTC3, CSDC2, CSMD2, DCLK1, DDX39B, DEF8, DEFB1, DENND2B, DESI1, DET1, DGKD, DIRAS2, DNAH3, DNAJB9, DPH5, DYRK1A, EFHD1, EGLN1, ENAH, EPAS1, EXOC8, EXTL2, FAM89A, FANCI, FARP1, FCRL1, FCRL3, FCRL5, FEM1C, FES, FKBP15, FSAF1, FURIN, GALNT2, GDPGP1, GGT7, GIGYF2, GINM1, GLRX3, GNL1, GNPAT, GPC6, GPR141, GSN, GTF2E2, HAPLN3, HDDC3, HJURP, HRH2, IGLL1, INPP4B, INPP5D, KATNA1, KCNC3, KCNU1, KHDRBS2, KIF7, KIRREL1, L3MBTL2, LATS1, LHFPL3, LHFPL6, LRGUK, LRP11, MAN2A2, MAP3K20, MARF1, MCCD1, MESP2, MFGE8, MGAT4A, MROH2A, MRPS18B, MRTFB, MYH11, MYH14, NAPEPLD, NDE1, NEIL3, NEU2, NFKBIL1, NGEF, NOS2, NOTCH4, NR5A2, NRG1, NT5DC2, NUP43, ODAM, OLA1, OR10K1, OR10K2, OR10Z1, OR6K2, OR6K3, OR6K6, OR6N2, OR6Y1, OR8I2, ORC5, PARN, PARP2, PBX2, PCMT1, PCSK6, PEX11A, PGGT1B, PHF5A, PIGF, PIGK, PLIN1, POLG, POLR3H, PPIL4, PPP1R10, PPP1R14C, PPP2CB, PRC1, PRPF4, PRR3, PRRC2A, PRRX1, PURG, RAET1G, RAPGEF4, RAVER2, RCCD1, RELN, RHCG, RHOQ, RLBP1, SAG, SAMD5, SARAF, SASH1, SEC63, SEMA4B, SHC3, SLC1A4, SLC26A5, SLC30A7, SLC31A1, SLC31A2, SNAPC3, SNORC, SNU13, SP3, SPRED2, SPRTN, SPTA1, STAG1, STK24, STOM, STOML3, SYK, TAB2, TARS3, TENM4, TEX15, THAP5, THSD7B, TICRR, TNNI3K, TRHDE, TRIM10, TRIM15, TRIM36, TRIM39-RPP21, TRIM40, TRIM67, TRIML2, TRPC4, TRPS1, TSNAX, TTC13, UNC45A, UNC5D, URB2, USP40, VPS33B, WDR31, WDR93, WRN, XRCC6, YTHDC2, ZC3H7B, ZNF165, ZNF354B, ZSCAN10, ZSCAN20
Column: EVA-14-860-s001.xlsx-Table_S10-Unnamed_4
Caption: (QDMC, n = 3) and Anxi cattle (AXC, n = 3) were collected (Figure **S1**)  Table S1‐S17  Click here for additional data file

Genes (944): AARSD1, ABCC10, ABHD8, ACP5, ADAM10, ADAM19, ADAMTS12, ADAMTS17, ADAR, ADGRL4, ADM, ADNP2, ADPRHL1, ADPRM, AFF1, AFP, AGO1, AGO4, AHCY, AHI1, AIP, AKAP8, AKAP8L, AKT2, ALB, ALDH1A3, ALDH1L2, ALDH8A1, ALG14, ALMS1, AMPH, ANGEL1, ANGPT1, ANKH, ANKLE1, ANKMY1, ANKRD10, ANKRD13D, ANKRD28, ANKRD52, ANLN, ANO3, ANO8, ANTXR2, APBA2, APOF, APOL6, APP, APPL1, AQP3, AQP7, ARHGAP24, ARHGEF19, ARHGEF25, ARHGEF7, ARID1B, ARID3C, ARL6IP5, ARVCF, ASAH1, ASB1, ASB14, ASB16, ASB4, ASCC3, ASCL4, ASH1L, ASIP, ASXL3, ATG12, ATG2B, ATP10A, ATP12A, ATP1B3, ATP2C1, ATP5F1B, ATP5MC1, ATP6V1A, ATP6V1C2, ATP9B, ATPAF1, ATR, ATXN7L3, B4GALNT1, B4GALT1, BABAM1, BABAM2, BAG2, BAIAP3, BATF, BAZ1B, BAZ2A, BCL2L14, BCL7B, BEND6, BLCAP, BLOC1S1, BLVRA, BLVRB, BMPR1B, BNC1, BNIP2, BNIP3L, BORCS5, BPIFC, BRAF, BRD3, BRD4, BRD8, BTBD1, BTRC, BUD23, C15orf62, C1QL1, C2CD2, CABP2, CABP4, CACNA2D4, CACNG2, CALCOCO2, CALR, CAMK1D, CAMKMT, CAP2, CAPN10, CARD11, CARD19, CARNS1, CATSPERD, CBFA2T2, CCDC15, CCDC32, CCDC47, CCDC50, CCKAR, CCL19, CCL24, CCL27, CCN1, CCNP, CCPG1, CCT8, CD164L2, CD63, CDADC1, CDH1, CDK2, CDK2AP2, CDK6, CELF4, CEMIP, CEP290, CEP43, CEP57L1, CEP97, CFAP119, CFAP53, CHD2, CHRNB2, CHSY1, CHTOP, CLCN3, CLINT1, CLIP1, CLK2, CLYBL, CMSS1, CNN1, CNN3, CNNM2, CNOT12, CNOT6, CNPY2, CNR1, CNTFR, COA1, COL22A1, COL6A2, COL8A1, COMMD4, COQ10A, CORO1B, CPAP, CPLANE2, CRAMP1, CRB2, CRCT1, CREB3L1, CREB3L4, CRTC2, CRYBA4, CRYZL1, CS, CSPG4, CSTA, CTNNA1, CUEDC1, CUL4A, CUL9, CXXC5, CYP26B1, CYP3A5, CYP4F22, CYTL1, DAAM1, DAP3, DCAF12, DCAF16, DCAF17, DCAF6, DCLK2, DCP1B, DCTN2, DCTN3, DCUN1D2, DDA1, DDIT3, DDX17, DDX42, DEF8, DELE1, DENND1A, DENND2A, DENND2B, DENND4A, DENND4B, DGKA, DIAPH3, DICER1, DIP2A, DISP1, DLK2, DMC1, DNAI1, DNAJC14, DNAJC17, DNAJC18, DNAJC30, DNPH1, DONSON, DPCD, DPH6, DPYD, DSCAML1, DTX2, DTX3, DTX3L, DUS3L, DYNLRB1, E2F6, ECSCR, ECSIT, ECT2, EDIL3, EEF1AKMT1, EFCAB14, EGR4, EIF2S2, ELOF1, EMID1, EML5, EMSY, EMX1, ENHO, ENKUR, ENTREP2, ENTREP3, EOGT, EPHA2, EPHX3, ESYT2, ETFA, EVI5, EWSR1, EXOC6B, FAM110B, FAM120A, FAM131C, FAM13A, FAM13B, FAM162A, FAM174B, FAM184B, FANCA, FANCF, FAR1, FARSA, FBN1, FBXO11, FBXO47, FBXW4, FDPS, FHOD3, FILIP1L, FIP1L1, FKBP6, FLT1, FMNL1, FMNL2, FNDC3A, FOXP1, FOXP2, FTCD, FTO, FTSJ3, FXYD2, FXYD6, FZD9, G6PC1, G6PC3, GADD45GIP1, GALNT13, GALNT6, GALNT7, GALT, GAS2L1, GAS7, GATA6, GCHFR, GCNT3, GDF11, GFAP, GGT7, GIP, GLIS1, GLP2R, GLS2, GLYR1, GMEB1, GNB1L, GNG12, GON4L, GPATCH2L, GPC5, GPR152, GPR158, GPR3, GRAMD1C, GRK2, GRN, GRTP1, GSDME, GTF2A1L, GTF2A2, GTF3A, GTPBP3, GXYLT1, HAUS6, HAUS8, HBS1L, HCN3, HDAC5, HDGFL3, HEPACAM, HERC3, HESX1, HIP1, HIPK4, HLX, HMGA2, HMGB2, HNMT, HNRNPA0, HOOK2, HOXB1, HOXB13, HOXB2, HOXB3, HOXB4, HOXB5, HPF1, HROB, HSD17B6, HSDL1, HSPB7, HTR1D, ICE2, IFT140, IFT27, IFT43, IFT88, IGF2BP1, IL11RA, IL17D, IL23A, IL2RB, IMPACT, IMPDH1, ING1, INHBC, IPO5, IRS1, ISL2, ITCH, ITGA7, ITPR1, ITSN1, JADE1, JAZF1, JCAD, JHY, JPT2, JTB, JUNB, KANSL1, KAT6A, KAZALD1, KCND2, KCND3, KCNF1, KCNIP4, KCNJ8, KCNN2, KCNQ3, KDELR3, KDM1A, KDM2A, KIAA0319L, KIAA1191, KIF16B, KIF18B, KIF20A, KIF24, KIF5A, KLF6, KLHL3, KLK1, KLK15, KLK4, KLK5, KLK6, KLK7, KPNA1, KREMEN1, KSR2, LACTBL1, LAMP1, LCLAT1, LCORL, LDLRAD1, LHCGR, LIMD2, LIN28B, LIPH, LMOD3, LNP1, LNX1, LONP1, LONRF1, LPAR3, LRIG2, LRP6, LRRC28, LRRC73, LRRFIP1, LRRK1, LRRTM2, LSM11, LSM12, LTBP4, LTN1, LUZP1, LUZP2, LVRN, LYL1, LZTS2, MAD2L1, MAGEL2, MANSC1, MAP1LC3A, MAP2, MAP3K10, MAP3K13, MAP3K14, MAP3K3, MAP3K5, MAP3K6, MAP3K7CL, MAP7, MAPK8IP3, MARCHF10, MARCHF8, MATCAP2, MATR3, MBD1, MBD6, MBTPS1, MC1R, MCMDC2, MEGF11, METTL15, METTL16, METTL8, MFHAS1, MICAL3, MIP, MIX23, MKNK1, MKRN1, MLNR, MLXIPL, MMP19, MOB3C, MPC2, MPPED2, MRC2, MRPL34, MRPL43, MRPS30, MSH3, MSH6, MSRA, MSTO1, MTIF3, MTMR6, MTUS1, MYB, MYH1, MYH2, MYH3, MYL6, MYL6B, MYO3A, MYO5A, MYO9B, MYOT, MYZAP, MZB1, N4BP2, NAB1, NABP2, NACA, NAGS, NALF1, NAP1L5, NCAM2, NCAPG, NCAPG2, NCEH1, NCOA2, NCOA6, NCOR2, NDN, NECAB3, NEFL, NEK1, NEUROD4, NFAT5, NFIX, NFKBIZ, NINJ1, NME5, NNAT, NOL6, NOTCH3, NRG2, NRP1, NSUN5, NTNG1, NUP210L, NUP58, NXN, NXPE3, ONECUT1, ORMDL2, OS9, OSBPL1A, P2RX3, P2RX7, PACRGL, PAFAH2, PAIP2, PAN2, PAQR3, PARD6G, PARP14, PARP9, PCBP3, PCDH12, PCDH9, PCID2, PCM1, PCNP, PCNT, PDE3B, PDIA6, PDK4, PDS5A, PEAK1, PEX7, PFKFB2, PGLYRP2, PHACTR4, PHF2, PHF20L1, PHKG2, PIBF1, PIGB, PIGU, PIP4K2C, PITPNM1, PKD2L1, PKD2L2, PKIA, PKLR, PLD3, PLIN2, PLPPR4, PLXDC1, PLXNA4, PMEL, PNRC2, PODN, POFUT2, POLL, POLR2M, PPL, PPP1CA, PPP1R14D, PPP2R2A, PPP2R2B, PPP3CA, PRDM2, PRDM4, PRDM5, PRDX2, PRIM1, PRKCE, PRKN, PRMT7, PROB1, PRPF40A, PRR14, PRR22, PRRT4, PRX, PSD2, PSMC5, PSTPIP1, PSTPIP2, PTBP2, PTGES3, PTK7, PTPN9, PTPRCAP, PTPRK, PTPRS, PTTG1IP, PVALB, PYM1, RAB11A, RAB13, RAB19, RAB23, RAB28, RAB5B, RAD23A, RAD51, RAD9A, RALY, RAMP1, RASAL3, RASGRF1, RASSF10, RBFA, RBFOX2, RBM28, RBM44, RBMS2, RBPJ, RCC1, RCL1, RCN2, RCVRN, RDH5, RGMA, RGS7BP, RHBDD1, RHBDD3, RHOH, RMDN3, RNASEH2A, RNF145, RNF17, RNF175, RNF180, RNF40, RNF41, RNF8, RNPEPL1, ROGDI, RPE, RPE65, RPL24, RPL27A, RPP25L, RPS27, RPS6KB2, RPUSD2, RRAGA, RTBDN, RTCB, RTKN2, RUNDC3A, RUNX2, RWDD2B, S100A1, S100A13, S100A14, S100A16, S100A2, S100B, SAFB2, SAMD11, SAMD7, SARNP, SAXO1, SBK1, SCAMP3, SCAPER, SCLY, SCN5A, SCO1, SEC62, SELENOS, SEMA4G, SEMA5B, SENP2, SENP7, SEPTIN10, SEPTIN12, SERTAD1, SERTAD3, SFT2D2, SFXN3, SFXN5, SGK1, SGK3, SH2D4B, SHE, SHKBP1, SIDT1, SIGMAR1, SIL1, SIMC1, SIN3A, SLA, SLC16A7, SLC1A7, SLC23A1, SLC25A39, SLC30A9, SLC35D3, SLC37A3, SLC39A1, SLC39A11, SLC39A5, SLC44A3, SLC49A4, SLC4A1, SLC5A8, SLC9D1, SLIT1, SLIT2, SMAD2, SMARCA2, SMARCA4, SMARCC2, SMARCD2, SMIM14, SMIM33, SMPD3, SNF8, SNRPC, SNUPN, SNX33, SOX30, SPACA1, SPAG17, SPATA16, SPATA24, SPEN, SPINT1, SPIRE2, SPRYD4, SPSB1, SPTBN4, SRARP, SRBD1, SRF, SRSF10, SSBP3, SSRP1, SSX2IP, ST8SIA1, STARD4, STAT2, STIM2, STING1, STK17A, STK3, STON1, STRADA, STX1A, STX2, SUMO3, SUPT3H, SUSD3, SYCE2, SYTL1, TAF12, TANGO6, TAS2R40, TBC1D10C, TBC1D23, TBL1XR1, TBL2, TCEANC2, TCF12, TCF25, TCIM, TDRD10, TEAD1, TELO2, TEX38, TFDP2, TG, TGFB3, THADA, THAP12, THG1L, THNSL1, THSD7A, TIMELESS, TINAG, TIPRL, TJAP1, TLK2, TLR2, TM6SF1, TMEM101, TMEM131L, TMEM134, TMEM135, TMEM204, TMEM220, TMEM222, TMEM26, TMEM266, TMEM33, TMEM41A, TMEM44, TMEM59, TMF1, TMPRSS6, TMT1B, TMUB2, TNIK, TNN, TOMM70, TOX, TP53INP2, TPGS2, TPM3, TPRG1, TRIM50, TRIM66, TRIO, TRMT1, TRMT10C, TRNAU1AP, TRPC7, TRPS1, TSKU, TSPAN14, TSPAN3, TSR3, TTC29, TTC9B, TTK, TTLL5, TTLL6, TUBB3, TWNK, TXNRD2, UBA3, UBAP2L, UBE2D2, UBE2F, UBE2I, UBE2K, UBE2Q1, UBE2W, UBE2Z, UBE3A, UBN1, UBTF, UMODL1, UNC13C, UNC5C, UNC80, UPK3B, UPK3BL1, USF3, USHBP1, USP16, VANGL2, VASH1, VPS37D, WASF2, WDR3, WDR36, WIZ, WNK2, XKR4, XPO4, XPR1, YAF2, YBEY, YOD1, YPEL5, YTHDF2, ZBBX, ZBTB11, ZBTB17, ZBTB21, ZC2HC1A, ZC3H14, ZC3H15, ZCCHC14, ZDHHC14, ZFAND4, ZFYVE19, ZNF451, ZNF608, ZNF629, ZNF689, ZNHIT6, ZNRF4, ZPLD1, ZSWIM2, ZSWIM6, ZYG11A, ZYG11B
Column: EVA-14-860-s001.xlsx-Table_S14-Unnamed_4
Caption: (QDMC, n = 3) and Anxi cattle (AXC, n = 3) were collected (Figure **S1**)  Table S1‐S17  Click here for additional data file

Genes (792): AADAC, ABTB3, ACAA2, ACER3, ACP5, ACSL3, ACSS2, ACTL10, ACVR2B, ADAP1, ADCY10, ADCY3, ADGRB3, ADGRV1, ADIRF, ADNP2, AFAP1L1, AGTR1, AHCY, AIG1, AIP, AKAP7, AKAP9, ALG6, ANKRA2, ANKRD13D, ANKRD46, ANKS1B, ANO1, ANO4, ANP32E, AP3B1, APAF1, APH1A, APOF, AQP3, AQP7, ARCN1, ARFRP1, ARHGAP18, ARHGEF7, ARID3C, ARID4A, ARL6IP5, ARMC8, ARPC3, ARSI, ASAH1, ASAP3, ASCC3, ASCL4, ASH1L, ASIP, ASPHD1, ASXL1, ASZ1, ATG3, ATP10A, ATP13A3, ATP5F1B, ATP5PF, ATP6V1B2, ATP6V1C2, ATP6V1D, B3GALT2, B3GNT8, B4GALT1, BAG1, BAZ2A, BCHE, BCKDHA, BCL2L14, BEST3, BLMH, BMPR1A, BNIP2, BNIP3L, BPIFC, BTBD1, C15orf62, C3AR1, CA14, CABCOCO1, CABLES1, CABP2, CABP4, CACNA1B, CACNA2D4, CACNG3, CADM1, CALCR, CALN1, CAMK1D, CAMK2A, CARNS1, CBFA2T2, CCDC116, CCDC15, CCDC191, CCDC32, CCL19, CCL25, CCL27, CCR6, CCT8, CD164L2, CD244, CD2BP2, CD84, CDADC1, CDC73, CDH2, CDIPT, CDK2AP2, CDK6, CENPO, CENPT, CEP350, CEP43, CEP57L1, CEP63, CETN3, CFAP210, CFAP276, CFAP53, CHKA, CHMP5, CHP1, CIART, CIRSR, CISD1, CLIP1, CLMP, CLSTN1, CMTR2, CNN1, CNOT6, CNPY2, CNTFR, CNTN1, CNTN6, COL4A3, COLEC12, COPG2, COPRS, CORIN, CORO1B, CPA3, CPB1, CPN2, CPNE8, CPS1, CRCT1, CREB3L4, CRTC2, CRYAA, CSGALNACT1, CSNK2A1, CSRNP3, CTNNA1, CTNNBIP1, CTTNBP2NL, CUEDC1, CUL9, CWC22, CWC27, CXXC1, CYP2U1, CYP51A1, CYTH4, DACT1, DAP3, DBNDD1, DBR1, DCAF12, DCAF6, DCLK2, DCP1B, DCTN3, DDAH1, DEF8, DENND10, DENND2B, DENND4A, DENND4B, DIPK1A, DLGAP1, DMAC2, DNAAF5, DNAI1, DNAI7, DNAJC17, DNAJC18, DNAJC24, DNER, DPEP3, DPYD, DRC4, DSC1, DSG3, DSG4, DTX2, DUOX1, DUOXA1, DUSP4, DYM, DYNLRB1, E2F1, EBPL, ECSCR, ECSIT, EDC4, EHD4, EHMT1, EIF2AK4, EIF2S1, EIF2S2, EIF3A, ELAVL1, ELFN2, ELOA, ELOF1, ELP4, EMILIN2, EMSY, ENDOV, ENHO, EOGT, EPC2, EPG5, EPHB1, ERCC6L2, ERICH4, ERP44, ETFA, EVC2, EVI5, EXD1, EXOSC5, EYA1, FAM216A, FASTKD1, FBN3, FBXL4, FBXO11, FBXO21, FBXO36, FDPS, FGD4, FGF12, FGF23, FGFRL1, FGL1, FHAD1, FHIT, FHOD3, FMO5, FNDC11, FNDC3A, FNIP2, FOXD3, FOXJ2, FRG1, FRMD4B, FSIP1, FTMT, FUCA1, GABPA, GABRB1, GABRB3, GADD45A, GALE, GALNT2, GALNT3, GALT, GBA3, GCHFR, GCNT3, GEN1, GET4, GFER, GFOD2, GGT7, GLS2, GLUD1, GMEB2, GNG12, GON4L, GP5, GPATCH2L, GPN3, GPR152, GPR158, GPR176, GPR18, GPR3, GPR87, GPRIN2, GRAMD1C, GRB14, GREB1L, GRK2, GRK5, GRM7, GRPEL2, GSS, GTF2A2, GXYLT1, HADH, HECW1, HEPACAM, HIC2, HMGCL, HMOX1, HNRNPM, HNRNPR, HSD17B6, HSPA8, HTR4, HYDIN, IFT46, IL11RA, IL16, IL17B, IL23A, IL2RB, IMMP1L, IPMK, IRAG2, IRAK4, IRF1, ISL2, ISX, ITCH, JADE1, JAG1, JAM2, JAML, JCAD, JHY, JMJD7, JTB, KCNB2, KCND3, KCNJ8, KCNN2, KCTD13, KDM1A, KDM2A, KDM2B, KDM7A, KIAA0319L, KIAA0586, KIAA2012, KIF20B, KIF24, KIF3B, KIF5C, KIT, KLHL29, KLHL3, KMT2A, KPNA3, KRIT1, LACTBL1, LAMA2, LARS2, LCAT, LDLRAD1, LIFR, LINGO4, LMOD3, LPAR3, LRFN4, LRP6, LRRC15, LRRC28, LRRC7, LRRD1, LRRK2, LRRTM4, LUZP1, LY9, LYPD6, LYPLA2, LYSMD4, LZTS1, MAP1LC3A, MAP3K6, MAP7, MAPK4, MAPKAP1, MAPKBP1, MARCHF8, MATR3, MB, MBD1, MBLAC2, MBNL1, MC1R, MCM5, MCOLN2, MCOLN3, MDGA2, ME1, MECR, MED12L, MEGF11, MEST, MET, METTL16, MFHAS1, MGA, MIB1, MIP, MLNR, MMP16, MMRN2, MORN3, MOV10, MPC2, MPZL2, MPZL3, MRPL1, MRPL9, MRPS21, MSGN1, MSH3, MSH6, MSRA, MSTO1, MTMR6, MTUS1, MTX2, MYD88, MYH7B, MYL11, MYO16, MYO1F, MYO5A, MYO5B, N4BP1, NAB1, NACA, NCOA1, NCOA2, NCOA6, NDUFAF1, NDUFB10, NECAB3, NEFL, NFX1, NHERF2, NIPAL3, NOL4L, NOL6, NOVA1, NOXO1, NPTX1, NPW, NR3C2, NTNG1, NUDT2, NUP210L, NUP58, NUSAP1, NUTF2, OAZ3, OIP5, ORAI1, OSR2, OXSR1, P2RX7, P2RY1, P2RY12, P2RY13, PALS1, PAN2, PANK1, PARD6G, PARP11, PARP12, PBX3, PC, PCGF5, PCM1, PCYOX1L, PDIA6, PEAK1, PECAM1, PHF2, PHLDB1, PIBF1, PIGU, PITHD1, PITPNM1, PLA2G4A, PLA2G4B, PLD1, PLEK2, PLXDC2, PMFBP1, PNMA2, PODN, POLR3G, POP5, PPIG, PPM1B, PPM1J, PPP1CA, PPP1R14D, PPP2CA, PPP2R2A, PPP2R2B, PPTC7, PRAM1, PRDM14, PRDM4, PRDX3, PREX2, PRIM1, PRKCB, PRKG1, PRMT7, PRPF3, PSKH1, PSMB10, PSTPIP1, PSTPIP2, PTGDR, PTGES3, PTK6, PTK7, PTPN13, PTPRCAP, PTPRK, PTPRR, PTRHD1, PWP1, PXMP4, RAB11A, RAB13, RAB3IP, RAD51, RAD9A, RAD9B, RALY, RANBP10, RAP2B, RASGRF1, RASGRP1, RBBP8, RBCK1, RBFA, RBMS2, RBP7, RCE1, RCN2, RCSD1, REEP3, RGS7BP, RHOC, RHOD, RMDN3, RNF10, RNF139, RNF151, RNGTT, ROR1, RORC, RPL27A, RPL3L, RPP25L, RPRD2, RPS2, RPS27, RPS6KB2, RPUSD2, RTCB, RTEL1, RTKN2, RUNX1, RWDD2B, RYR2, SAMD11, SAMD7, SBK1, SCAPER, SCN10A, SCN2B, SCN4B, SCN5A, SDC4, SEC62, SEMA6D, SEPTIN1, SERTAD4, SESN1, SEZ6L2, SFXN4, SGMS2, SGPL1, SHF, SHISAL2B, SHLD2, SIDT1, SIGMAR1, SIK2, SIL1, SINHCAF, SKA1, SLAMF1, SLAMF6, SLC12A4, SLC12A7, SLC14A2, SLC1A7, SLC22A13, SLC24A1, SLC26A7, SLC2A4RG, SLC35A5, SLC39A1, SLC5A8, SLC66A2, SLIT1, SMAD5, SMARCA4, SMCHD1, SMIM33, SMPD3, SNCG, SND1, SNTA1, SNX31, SNX7, SORBS2, SP9, SPEF2, SPINK4, SPINT1, SPIRE2, SPON2, SPRYD4, SPTBN1, SPTBN5, SPTSSB, SREK1IP1, SRF, SRGN, SRMS, SRSF4, SSBP3, SSH3, SSX2IP, ST7L, STARD5, STAT2, STING1, STK3, STMN3, STX17, STXBP1, SUCNR1, SUMO1, SYNGR3, SYS1, SYT12, SYT14, SYTL1, TAOK3, TATDN1, TBC1D10B, TBC1D10C, TBC1D20, TBCA, TBL3, TBX15, TCEA3, TCEANC2, TCF25, TCIRG1, TCOF1, TDRKH, TEC, TGFA, TGFBI, THADA, THAP11, THEM4, TIGAR, TIMELESS, TIMM9, TIPRL, TLR2, TMEM117, TMEM131L, TMEM134, TMEM135, TMEM167B, TMEM219, TMEM25, TMEM26, TMEM266, TMEM44, TMEM59, TMEM91, TMF1, TMIGD1, TMPRSS4, TMPRSS6, TMX4, TNFRSF6B, TNKS, TOX, TP53INP2, TP53TG5, TPGS2, TREH, TRIB3, TRIM66, TRIP12, TRPC4AP, TRPC7, TRPM3, TSGA13, TSHR, TSKU, TSNAXIP1, TSPAN3, TTC36, TTK, TUBB3, TWF1, TXK, TXNL4A, TYW2, UBA3, UBAC2, UBAP1, UBE2D1, UBE2H, UBE3A, UBE4B, UPK3B, UPK3BL1, USF3, USP16, USP24, UTP15, UTP6, UVRAG, UXS1, VASH1, VIPR1, VOPP1, VPS13C, VPS26A, VPS29, VSNL1, WARS2, WASF2, WDR36, WNT11, WNT2B, WNT7B, WSB1, XPR1, XYLB, YAF2, YDJC, ZBTB17, ZBTB46, ZCCHC7, ZFAND4, ZFP36L2, ZFYVE19, ZFYVE9, ZGPAT, ZNF341, ZNF414, ZNF436, ZNF438, ZNF451, ZNF598, ZNF608, ZNF653, ZNF654, ZNF800, ZP3, ZYG11A, ZYG11B
Column: EVA-14-860-s001.xlsx-Table_S15-Unnamed_4
Caption: (QDMC, n = 3) and Anxi cattle (AXC, n = 3) were collected (Figure **S1**)  Table S1‐S17  Click here for additional data file

Paper: PMC7980270
